Paper: PMC7006212
Source: Rummagene, which extracts columns of genes from supplementary tables. Genes are given as human symbols even where the study used another organism, and not in the table's order.

Column: 13059_2020_1940_MOESM1_ESM.xlsx-Table_S7-gene
Caption: resistance mechanisms in response to anti-cancer drugs [4–8], bacterial toxins [9], or viral infection [**1**]  Additional file 1: Table S1. This table contains the drug information used for screens. Table S5. This table contains enriched KEGG pathways for essential genes. Table S6. This table contains enriched KEGG pathways from screens. Table S7. This table contains a list of gene hits and scores for MDR genes. Table S8. This table contains the oncomine data for Additional file: Fig. S9b. Table S9. This file contains sgRNA sequences used for gene validation
Genes (10): MLH1 DCK MSH2 MSH6 TOP2A C1orf115 PMAIP1 TOP1 DCAF15 BAX
